Paper: PMC12131855
Source: Rummagene, which extracts columns of genes from supplementary tables. Genes are given as human symbols even where the study used another organism, and not in the table's order.

Column: mmc3.xlsx-Cardiomyocytes-Gene
Genes (136): NTNG2, STT3B, GFPT2, FBXO44, MAN2A1, ARSD, PKD1L2, ALG10, DPM2, ELOVL4, PXYLP1, HS2ST1, PLOD2, CLEC11A, PLET1, UAP1, CANX, POMGNT2, EDEM1, GLA, GPC5, ALG10B, MASP2, POFUT4, ALG3, GCNT7, CHSY1, EFNA5, SLC35E4, HACD2, GPCPD1, GPI, PGM3, DCN, TREH, CHSY3, FUCA2, NAGA, CD44, GALNT2, RPN2, CANT1, EXT2, SPHK2, PIGT, GLIPR1L1, NTM, PECAM1, VCAN, GALNT16, COG3, FUT8, EXT1, PMM2, MPDU1, SLC35B3, SDC3, NDST1, ARSB, ST6GALNAC3, BST1, MICA, ORMDL1, UXS1, SGMS2, PPP1R3E, BGN, SDC2, TMED3, GNPDA1, TMED1, MLEC, MGAT5, CHID1, MOGS, RGMB, SLC2A8, HS3ST1, SLC3A2, FMOD, CHST11, BPNT2, CERS3, RFNG, ELOVL6, PGAP1, DAG1, DPY19L1, CHPF, PIGV, HAS2, PYGB, C1GALT1, PKD1L3, NT5M, LARGE1, MAN1A2, PMM1, TUSC3, GPAA1, SLC26A2, GALNT11, LMAN1, LYG2, GALNT13, COG6, SPPL3, AMDHD2, GPC3, CHST1, XYLT1, PPP1R3D, CERS4, GMDS, TMTC1, CALR, UGCG, QTMAN, B4GALT2, DPM3, CHST3, CRYBG1, COG5, SLC35B1, PIGA, OMG, ELOVL5, CLEC14A, PFKM, GMPPB, SPTLC1, B3GAT2, CPM, SGMS1, B4GALT5, CHI3L1

Column: mmc3.xlsx-Endothelial-Gene
Genes (186): CLEC1A, TMED8, GALK1, B3GALNT1, ST6GALNAC1, SDC4, CEMIP2, BPNT2, CASD1, POFUT3, B3GLCT, ORMDL1, MAN2A1, CANX, CHSY1, ACER2, RPN2, SPPL3, CD93, MGAT5, FUT8, POFUT4, MAN1A1, ST6GAL1, CD55, GDPD5, SEMA7A, CLEC2B, PAPSS1, ST3GAL6, PIGZ, FAM20B, COG5, UGGT2, DPY19L1, B4GALT5, GMDS, UGCG, GALNT1, EXT2, OGT, MAN2A2, LGALS9, CHST15, SLC39A8, ART4, CMAS, SGMS1, ANXA7, COG6, ELOVL5, TUSC3, POMGNT1, PYGB, SELENOT, PLOD1, LARGE1, B4GALT6, HS2ST1, IGF2R, GALNT7, ACE, MANBA, EXTL3, PIGT, CA4, NRN1, SLC3A2, MANEA, ELOVL7, TMED10, PFKFB3, ST3GAL4, EDEM3, ATRN, MAN1C1, UXS1, POFUT2, GALNT2, SLC35H1, B3GAT3, DPY19L4, CLEC12A, COG7, PKD2, PXYLP1, ST3GAL5, CLEC14A, PPP1R3B, SLC35D1, B4GALT2, PFKP, NDST1, CD44, SPTLC2, CHST3, MAN1A2, C1GALT1, SLC35F2, MAGT1, HS6ST1, EXT1, FKRP, RFNG, GOLPH3, PGAP1, PFKL, B3GNT2, ST8SIA4, GYS1, VCAM1, TMTC3, SLC35E4, PIGK, SLC35F5, HYAL2, SGPP1, HK1, HACD2, MGAT3, EFNA5, MLEC, MGAT4A, KLRD1, GCNT4, PIGU, UGGT1, PLEKHA8, STT3B, PLOD2, B3GALNT2, EDEM1, GPI, HYAL1, GXYLT1, GALNT10, PIGF, SPTLC1, SIAE, CLEC16A, CACNA2D1, TECR, SLC26A2, B3GALT4, PIGN, CLEC2D, PGM2, SLC2A3, SELE, AGRN, H6PD, SELP, GCNT1, EOGT, MOGS, PLPP3, ST3GAL1, GNPDA1, KLRG1, GPCPD1, GAA, CHST11, XXYLT1, SLC35B1, ABO, CPM, LMAN2L, COLGALT1, DAG1, SDC3, CHID1, QTMAN, ARSG, PMM2, NGLY1, GPIHBP1, ELOVL6, SDCBP, OMG, CRYBG3, GALNT11, GCNT2, POGLUT1, HACD3, GALNS, PECAM1

Column: mmc3.xlsx-Fibroblast-Gene
Genes (148): SLC35F4, FUCA2, GPNMB, BPNT2, B4GALT6, GALNT18, RXYLT1, DPM2, GUSB, SDC4, NEGR1, PRKAB2, VMA22, MAN2A1, TMEM258, CTSA, ST6GALNAC3, GLT8D1, GLA, PMM2, ORMDL1, B4GALT5, GNPTG, MICA, CRYBG1, HS3ST3B1, NAGPA, VTCN1, CPTP, CHSY1, TMTC2, MPDU1, GBA1, HACD4, B3GAT3, RTN4RL1, DPAGT1, GFUS, GBA2, PIGB, PPP1R3D, HJV, HACD1, GLIPR1L1, CERS5, NAAA, ATP6AP1, TMED4, SLC2A8, GPAA1, SMPD1, TMED9, ALG12, ATRNL1, GPC4, LSAMP, ELOVL6, SFTPD, SDC2, ST6GALNAC2, MAN1C1, GPI, M6PR, SLC3A2, PGAP3, NEU1, NDST1, SGMS2, RPN1, MPPE1, PLA2R1, HYAL1, GNPNAT1, ART4, TMED1, CEMIP, DPM3, SLC35F5, OMG, PIGH, SPHK2, CTNS, MGAT1, SGMS1, SLC35F1, XYLT1, CHST3, ART1, SLC2A1, MOGS, ST6GAL1, GALT, RFNG, ASAH1, MANEA, POMK, PLOD2, C1GALT1C1, LMAN1L, OST4, PMM1, PPP1R3E, ST3GAL2, EXTL3, AMDHD2, HEXA, EFNA1, HK1, GALE, GMDS, ALG8, FBXO44, B3GALT4, PKD1L3, CD55, MASP2, ARSI, B3GAT2, LYG2, LMAN2, KLRG1, GMPPB, PLET1, ALG3, SLC2A4, MGAT4A, CDH13, B3GALNT1, EDEM1, GNPTAB, SLC35G2, HS3ST1, GNPDA1, B4GALT1, GALK1, GOLPH3, ELOVL5, SLC35B1, PIGQ, SLC35A5, ELOVL1, KLRD1, PGM5, MGAT5, ARSA, PPP1R3C, ST3GAL6, DEGS1

Column: mmc3.xlsx-Immune-Gene
Genes (117): SLC2A3, CLEC16A, SELENOT, GALNS, TMED8, EXT2, MGAT5, SGMS1, GALNT3, XXYLT1, GALC, ELOVL5, UXS1, KLRC1, PFKP, GOLPH3, B3GAT2, CD52, GALNT7, LPL, TMEM258, MDGA1, NTNG2, CANX, DPY19L1, SLC39A8, CSGALNACT2, NAGK, ACER1, PLET1, C1GALT1, ST8SIA6, MAGT1, MAN1A1, GPCPD1, CERS6, CNTN4, MOGS, SPTLC1, EXTL3, CANT1, SPTLC2, SLC26A2, PGM2, DPY19L3, RECK, LMAN1, OS9, MAN2A1, PMM2, CACNA2D2, OSTC, AMY2B, PIGZ, CHST2, CHSY1, SPPL3, TMED10, QTMAN, PFKL, B3GNT2, CD58, FUT8, MMP25, IGF2R, HS2ST1, GNPDA2, CHPF2, MAN1A2, ORMDL1, CEMIP, GALNT10, ST3GAL1, SLC2A1, GBA2, DPEP2, PPP1R3E, SLC35F2, EDEM1, GALK2, UGGT1, CACNA2D1, SLC35G2, CLEC2B, ATP6V1A, GALNT2, CERS4, TPST2, BST2, ST6GAL1, MCFD2, TMED3, VNN2, XYLT2, KLRC2, MFNG, B3GAT1, CHST11, PIGK, CSGALNACT1, B4GALT1, TMTC4, CERK, OMG, GALNT1, KLRF1, SEMA7A, ARSB, HEXB, ARSA, GALNTL6, CPM, XYLT1, B4GALT5, MGAT4A, GALNT11, PIGT

Column: mmc3.xlsx-Macrophage-Gene
Genes (43): COG5, PIGC, M6PR, ORMDL1, SPPL3, MAN2C1, PIGK, CTSA, GBA2, ST8SIA4, FUCA2, MGAT5, POFUT4, MAN1C1, SGPP1, ALG5, CHSY1, STT3B, GAA, GCNT1, GNPDA1, PSAP, SLC35B3, LSAMP, DDOST, SRGN, EDEM1, SLC35E2B, CHST15, MGAT4A, CANX, ELOVL5, SLC2A3, SGMS1, CEMIP2, RTN4RL1, CD209, COLEC12, NEGR1, SLC26A2, SLC3A2, CD14, SDCBP

Column: mmc3.xlsx-Pericyte-Gene
Genes (138): GFPT1, CMAS, DAG1, C1GALT1, ORMDL1, HS3ST3B1, STT3B, CHID1, GPI, SGPP1, SLC35E4, MICA, GALK2, CHST3, MGAT3, MAN1A2, PFKM, SGMS1, NDST1, TUSC3, NTNG2, GALC, FAM20B, POFUT4, NT5M, SPTLC2, ACHE, COLEC11, ST3GAL4, PPP1R3D, UGGT1, SPTLC1, ST6GALNAC3, MASP2, RFNG, CHSY3, UGCG, SMPDL3A, CERK, BGN, SLC26A2, GALNT7, COG3, SLC2A4, MOGS, ACER2, SLC2A3, CHST8, GYS1, EDEM1, MAN2A1, CHST1, CSPG4, RPN2, IGF2R, GALT, PLEKHA8, FUT2, B4GALT5, GNPDA1, ARSK, PIGN, PMM1, B3GNT2, ARSA, CRYBG3, CERS4, CHSY1, SDC2, EXT1, B3GALT4, ELOVL6, GALNT1, DPY19L3, PKD1L3, GALNT2, PLET1, GPAA1, UXS1, CDH13, GMDS, OST4, LGALS2, PXYLP1, DPY19L4, TMTC3, ST3GAL2, GALNT11, TMTC4, B3GLCT, SPHK2, DPY19L1, GOLPH3, EXT2, SLC35F5, PYGB, GALNT14, HS2ST1, LARGE1, CD248, GALNT16, CACNA2D2, COG8, LMAN2L, PGAP1, CLEC16A, DCN, SPPL3, AMDHD2, OGT, DPY19L2, TMED8, HACD2, HK1, COG5, GCNT4, ATRN, FBXO17, PMM2, PIGU, LGALS3, MGAT5, OMG, TPST2, COG6, PAPSS2, SLC35B1, PFKFB3, GALNS, FUT8, B4GALT2, PIGK, B3GAT2, H6PD, MLEC, CLEC11A, ELOVL5, BPNT2

Column: mmc3.xlsx-VSMC-Gene
Genes (162): SDC4, PLET1, POFUT4, KLRD1, B4GALT5, CERS6, PIGH, OMG, RPN2, ST3GAL1, HS2ST1, B3GLCT, HK1, OSTC, BPNT2, TMED9, GPC1, CLEC16A, GLIPR1L1, SGMS2, CMAS, GLA, SLC35E4, PFKFB2, CHSY3, SPTLC1, ARSJ, GPCPD1, TMTC2, DPM2, PIGK, GCNT4, TMTC3, RXYLT1, GLTP, TMED3, AMDHD2, OGT, LARGE1, PAPSS1, DGCR2, MAN1A2, SLC2A3, CHST3, MANEA, STT3B, UXS1, GALK2, SGMS1, SPPL3, QTMAN, ATP6AP2, GALNT1, B3GALNT1, PGAP1, ATP6V1E1, MANBA, CHST11, NDST1, EOGT, LMAN1, B4GALT2, GALNT10, ST6GALNAC4, RFNG, DPY19L3, EDEM3, GALNS, HSD17B12, ARSB, EPM2A, SELENOT, NT5M, PYGB, PPP1R3E, MASP2, CANX, MLEC, FAM20B, CLEC11A, GALNT7, HACD2, UGCG, MGAT4A, GOLPH3, COG5, LYG1, PFKFB3, DPY19L4, POMK, COG6, ST6GAL1, XYLT1, SDC3, GNPNAT1, CHID1, TMED10, ACER2, GALNT18, B3GAT2, CSPG4, COG3, SLC26A2, IGF2R, ELOVL6, MOGS, FUT8, GFPT1, XXYLT1, POMGNT2, PFKM, CHST15, PGM2, EXT2, KDSR, PMM2, PYGM, GMDS, PMM1, BGN, PLEKHA8, PGM5, CERK, HABP4, GALNT2, PRKCSH, ACER3, SLC35B1, CD44, SLC35F5, ELOVL5, PKD2, KLRG1, B4GALT1, B3GNT2, SLC35D2, ST3GAL4, HS6ST3, PGM3, GNPDA1, MGAT5, LYG2, DAG1, MAN2A1, EDEM1, PECAM1, CD93, GALNT11, CDH13, XYLT2, DPY19L1, STT3A, SPHK2, CANT1, CHSY1, ORMDL1, SPTLC2, RTN4RL1, GYS1, GYG1, GALC, CHST8

Column: mmc4.xlsx-Cardiomyocytes-Gene
Genes (246): CERS3, GYG2, GPC4, SLC35B1, GPNMB, HPSE2, PMM1, ORMDL1, COL9A2, PYGB, CANT1, LY6E, ART1, VNN1, PIGW, ST8SIA4, SDC3, KLRD1, GAA, GBE1, COLEC11, CD93, ELOVL5, FCN3, FBXO44, DPM2, CACNA2D4, TMED3, B4GALNT4, AMDHD2, CEACAM7, GLIPR1L1, GYG1, ASGR2, ICAM2, UMOD, CLEC2B, CLEC3A, ARSG, B4GALT2, HPSE, ASAH2, GPAA1, VCAN, G6PC1, GALNT5, GALNTL5, GFRA1, LYPD6, ST8SIA2, SLC33A1, LYPD6B, ST3GAL6, AGA, CHI3L1, MANEA, HEXD, PPP1R3G, GLA, DDOST, GUSB, GLB1L2, MPPE1, MPI, SFTPD, EFNA2, MANEAL, CHSY3, NCAN, GALNT13, ST8SIA6, OTOA, GBA1, B3GALT4, ALG3, UGT8, ULBP2, PYGM, GBA2, SEMA7A, ACER1, GCNT1, MICA, FUT9, DPEP2, B3GALT5, CD22, GNPTG, MASP2, OLR1, SDC2, BST2, MAN2A1, UGT2B15, PFKM, MAN2A2, PPP1R3F, M6PR, GAL3ST2, ARSL, B3GNT3, ALPL, GNPTAB, CLEC2D, SMPD1, SLC2A4, SPAM1, B4GALT5, SLC35A3, ARSJ, LYPD5, PECAM1, DPEP1, SLC35F5, HACD4, PLOD2, PPP1R3E, TREH, B3GALNT2, CSPG5, VMA12, CD55, NAGPA, DAD1, NAGLU, UGT2B7, B3GAT3, TMED9, PIGO, RFNG, GALNT9, MSLN, MAG, CNTN3, CLEC1A, GALE, ARSF, CD83, ALDOB, SRGN, MFNG, CLEC4C, SLC35H1, GDPD5, EXTL3, B3GALNT1, XYLT1, BGN, SULF1, GFUS, CPTP, THBD, SGMS2, FUCA2, SLC35F3, GPLD1, GMPPB, LGALS9, ELOVL4, NEU4, CHST1, ALG12, TMEM258, HK3, PGAP6, VMA22, CHST8, PPP1R3D, VCAM1, PLET1, GALNT6, SLC2A12, COG1, SLC35E2B, ENPP6, LGALS1, LYPD3, HS3ST2, TECTB, SI, MGAT4D, LCT, HACD1, SLC35F2, KLRG1, GLB1L, EFNA1, SLC3A1, POMT1, MOGS, A3GALT2, UGT2B17, TMED4, GPC3, GLT8D1, CD248, GNPDA1, CLGN, SLC35B4, EOGT, XPNPEP2, BST1, SDC1, LUM, DPY19L3, COLEC10, NTNG1, OMG, ART3, GALNT7, LMAN1L, CHST13, LYPD1, DPM3, DPAGT1, SGPL1, SPHK2, ALG8, KL, DSEL, SLC35F1, HYAL2, ANXA5, PIGB, SMPD3, SLC39A8, EFNA5, ART4, MPDU1, CPM, TECR, MGAM, CHST15, CRYBG2, ST6GALNAC3, LYG2, FBXO2, HAS1, FDPS, PGAP3, B3GAT2, GFRA3, AMY2B, GALNT14, MYORG, PIGZ

Column: mmc4.xlsx-Endothelial-Gene
Genes (117): PLET1, MANBA, DEGS1, TFPI, DAG1, ST3GAL6, PGAP4, MAN2B1, CTNS, SLC35G1, SMPD1, HABP4, GNPDA1, LMAN1, PIGT, POMGNT1, PLOD2, SLC35B1, ASAH1, CD93, ALPL, ANXA5, LGALS2, VCAN, POFUT1, CLEC3B, TPST2, MPPE1, LGALS9, PGM2, PGAP6, UXS1, PSAP, HS2ST1, GPI, HACD2, NAGLU, LARGE1, MOGS, SELE, CD58, SRD5A3, B3GALT4, ALG10B, EXTL2, SLC39A8, MICA, FDPS, ORMDL2, ATRNL1, MASP2, POGLUT3, PRNP, OMG, ST3GAL1, NAGPA, SULF1, GMPPB, PXYLP1, CEMIP2, PPP1R3E, BPNT2, RFNG, CALR, PYGB, ALG2, VCAM1, B3GLCT, CHST12, ARSA, SIAE, GYG1, EXTL3, PAPSS2, ART4, GLA, GNPTG, KLRG1, GUSB, TUSC3, SLC35E2B, SELP, GPIHBP1, PYGL, ST6GALNAC1, OSTC, SELENOT, AGL, LGALS3, PFKM, CACNA2D1, LFNG, MAN2A1, GALNT15, B3GAT3, CLEC14A, UGCG, B3GALT6, HYAL1, DDOST, CACNA2D3, ELOVL7, COG4, B3GAT2, IDS, CHST15, BGN, CA4, EFNA5, MGAT4B, GCNT2, DAD1, ORMDL1, PGAP2, SGMS2, CERS6, B3GALNT2

Column: mmc4.xlsx-Fibroblast-Gene
Genes (124): NTNG1, ACER2, UXS1, PGM5, GFRA1, ELOVL5, OMG, ARSD, ORMDL1, PIGT, PRNP, C1GALT1, B3GALT4, ST8SIA4, CA4, SPHK2, FMOD, GLA, CD302, TUSC3, MGAT5B, SDC3, SDC4, CHST11, CPM, SIAE, GNPTG, NAAA, B4GAT1, MRC1, PYGB, ELOVL4, MOGS, LGALS2, ABO, GLIPR1L1, PFKM, HAS1, IDS, B4GALT2, PKD1L3, SLC35A5, CHST2, HEXD, PSAP, SLC35F3, CNTN5, SLC35E2B, SLC2A1, VCAN, PPP1R3F, GFRA2, CD248, MAN2A1, GNPDA1, GLT8D2, CHSY1, VCAM1, NAGPA, MGAT2, HS3ST2, FUCA2, MPPE1, CHST1, EXT1, CHI3L1, CERS6, GPC1, ELOVL1, CANT1, GUSB, MASP2, PLET1, PIGZ, EDEM1, LMAN1, GPNMB, BPNT2, AMDHD2, SMPD2, B4GALT5, ST6GALNAC2, PLOD2, PXYLP1, FCSK, RFT1, SGMS2, GDPD5, CHST12, LYPD5, MAN2B1, PPP1R3E, B3GAT2, CALR, NDST4, NAGLU, B3GALT6, MICA, ARSG, GALNT14, SLC3A1, ELOVL6, MGAT5, CD44, PMM1, CHPF, EFNA1, SLC2A3, CLEC14A, CHSY3, EFNA5, GFPT2, DPM3, FUT2, AMY2B, GALNT16, NCAN, BGN, UGCG, LY6E, ART3, GMDS, HS3ST3B1, LGALS1

Column: mmc4.xlsx-Macrophage-Gene
Genes (43): MLEC, VCAN, HGSNAT, NANS, CPM, DAD1, PFKP, FKRP, B4GALT5, GLA, MPPE1, ARSD, AMDHD2, DPEP2, CD209, PPP1R3E, SDCBP, MGAM, THBD, PFKFB2, PLET1, GNPTG, VMA12, NTM, SRGN, CALR, VNN2, MAN2B1, LGALS9, CSGALNACT1, NAGPA, GUSB, CLEC5A, LGALS3, MICA, CD44, CLEC4E, PSAP, ORMDL1, MOGS, NAGLU, PKD1L3, RENBP

Column: mmc4.xlsx-Pericyte-Gene
Genes (138): NTM, HGSNAT, QTGAL, MOGS, B3GALNT1, PIGT, EFNA1, PPP1R3D, ALPL, CACNA2D3, ST6GALNAC3, NAGA, CD93, PPP1R3E, LUM, BGN, PFKM, SLC33A1, PIGZ, ICAM2, TUSC3, PMM1, MASP2, ACHE, B4GALNT1, ELOVL7, UXS1, AMDHD2, EDEM1, PKD1L3, CHSY3, PLET1, B4GALT4, GLA, ARSG, AMY2B, SLC35A2, SLC2A3, ALG2, POMT1, C1GALT1C1, FUT2, NAAA, LGALS3, ALG11, OMG, NAGLU, CHST15, CPM, LAYN, GALNT2, FMOD, GDPD5, M6PR, THBD, FUCA2, GPIHBP1, GBA2, UGCG, PSAP, CNTN5, CD55, CHST7, HACD2, B3GAT2, DOLK, POMGNT2, SLC35A4, ORMDL2, CD248, SLC35A3, OS9, BST2, COLGALT2, PRNP, GNPDA1, GALNTL6, LY6E, CLEC11A, PPP1R3B, CLEC2B, GALNT16, CPTP, GPC1, ATP6AP2, IDS, GALNT18, BPNT2, SLC35B1, B3GALT4, UAP1, MPPE1, LGALS9, NEU3, ALG10B, SDCBP, GCNT1, CALR, SRGN, FUCA1, ST3GAL3, B4GALT7, SPHK2, MAN2A1, SDC3, ORMDL1, SDC2, MAN2B1, MGAT2, HYAL2, ST8SIA4, DSE, CHST12, GALNT14, VMA12, CD74, CHPF, MFNG, GNPTG, DAD1, CD302, GUSB, NAGPA, FCN3, RFNG, PECAM1, MICA, NTNG1, ATP6AP1, SMPD1, CHST14, PIGH, VCAN, SDC4, GBGT1, GLT8D2, ICAM1, SLC35E2B
